Gene lists read by software from the paper's tables and supplementary files (Rummagene). Names were converted to human gene symbols, whatever the organism studied; row order is not kept.

Genes (173): AARS2, ADAMTS16, ADAMTS19, AIP, AIRE, ALOX12B, AMHR2, ANKRD31, ANTXR1, AR, ATG7, BMP15, BMP5, BMPR1A, BMPR2, BNC1, BRCA2, BRD2, BTG4, BUB1B, C14orf39, CCNO, CDC20, CHD7, CLPP, CXCR4, CYP11A1, CYP11B1, CYP17A1, CYP21A2, DCAF17, DICER1, DMC1, DUSP6, EIF2B2, EIF2B3, EIF2B4, EIF2B5, EIF4ENIF1, ERCC6, ESR1, ESR2, FANCL, FANCM, FBXO43, FGF8, FGFR1, FH, FIGLA, FMR1, FOXL2, FOXO3, FSHB, FSHR, GATA4, GDF9, GGPS1, GHR, GNRH1, GNRHR, GREM1, HAMP, HARS2, HAX1, HFM1, HJV, HS6ST1, HSD17B4, HSD3B2, HSF2BP, IGSF10, IL17RD, INHA, INSR, KHDC3L, KHDRBS1, KISS1R, LARS2, LEPR, LHCGR, LHX1, LHX8, LMNA, MARF1, MCM8, MCM9, MEI1, MEIOB, MND1, MPV17, MRE11, MRPS22, MSH4, MSH5, MTHFR, NANOS3, NBN, NDNF, NEUROG3, NHEJ1, NLRP2, NLRP5, NLRP7, NOBOX, NOG, NOTCH2, NR3C1, NR5A1, NUP107, PADI6, PANX1, PATL2, PEX6, PLXNA1, PLXNA3, PMM2, PNPLA6, POF1B, POLG, POLR1C, POLR2C, POLR3A, POLR3B, POLR3H, POR, PRDM9, PREPL, PRKAR1A, PROK2, PROKR2, PROP1, PSMC3IP, PTCH1, REC114, RET, RNF216, SACS, SEBOX, SEMA3A, SEMA3F, SETX, SGO2, SHOX, SOHLH1, SOX10, SOX2, SPIDR, SPRY4, SRA1, STAG3, STUB1, SYCE1, SYCP2L, TAC3, TACR3, TBPL2, TCF12, TFAM, TLE6, TOP6BL, TRIM37, TRIP13, TSC1, TUBB8, TWNK, UBR2, WEE2, WFS1, WNT4, XRCC2, ZP1, ZP2, ZP3
Column: supplementary_table_3.xlsx-S3_Gene_Curation-Supplementary_Table_S3_Gene_curation
Caption: Supplementary Table S3. Gene curation

Genes (435): AAAS, AARS2, ABCA5, ABCB5, ABCC5, ACSL6, ADAM21, ADAMTS16, ADAMTS19, ADAMTSL1, ADAMTSL3, AFF2, AIP, AIRE, AKR1C3, ALMS1, ALOX12B, ALOX15, AMH, AMHR2, AMPD3, ANKRD31, ANOS1, ANTXR1, AOX1, AP4B1, AR, ARFGAP3, ARHGEF3, ATF7IP, ATG7, ATM, ATP13A4, AURKB, AXL, B3GALNT1, BBS9, BMP15, BMP5, BMP8B, BMPR1A, BMPR1B, BMPR2, BNC1, BNC2, BRCA1, BRCA2, BRD2, BRSK1, BTG4, BUB1B, C14orf39, C3, CADM1, CALCRL, CAPRIN2, CBX2, CBX3, CCDC141, CCDC68, CCN6, CCNJ, CCNO, CDC20, CDC25B, CDKN1B, CDS1, CENPH, CEP120, CEP162, CEP250, CEP295, CGB5, CGB8, CHD7, CHST12, CITED2, CLDN11, CLPP, CNOT6, COL4A5, COL4A6, CPEB1, CSF1R, CSMD1, CWF19L2, CXCR4, CYP11A1, CYP11B1, CYP17A1, CYP19A1, CYP21A2, CYP26B1, CYP4F12, DACH2, DAZL, DCAF17, DCC, DCT, DHH, DHRS11, DICER1, DMC1, DNAH11, DNAH5, DNAH6, DUSP6, DYNC2H1, EIF2B2, EIF2B3, EIF2B4, EIF2B5, EIF4ENIF1, EMX2, ENPP6, ERCC2, ERCC6, ESR1, ESR2, EXO1, F5, FANCA, FANCG, FANCL, FANCM, FBXO43, FBXO47, FCRL3, FDXACB1, FER1L6, FEZF1, FGF17, FGF8, FGFR1, FGG, FH, FIGLA, FLRT3, FMR1, FOXD1, FOXE1, FOXL2, FOXO3, FOXO4, FSHB, FSHR, FST, GALT, GATA4, GATA6, GDF9, GGPS1, GHR, GLI2, GNRH1, GNRHR, GOLGA4, GPLD1, GPR3, GREM1, GRIP1, HAMP, HARS2, HAX1, HDX, HELQ, HESX1, HFM1, HJV, HK3, HNF1B, HNRNPUL2, HOXA1, HOXA10, HOXA11, HOXA13, HOXA4, HOXA7, HS6ST1, HSD11B1, HSD17B4, HSD3B2, HSF2BP, IGSF1, IGSF10, IL17RD, INHA, INSL3, INSR, INTS14, IZUMO1R, KDM3A, KHDC3L, KHDRBS1, KISS1R, KITLG, KLB, KNTC1, LAMC1, LARS2, LATS1, LEP, LEPR, LHB, LHCGR, LHX1, LHX8, LHX9, LIF, LIG4, LMBRD1, LMNA, LMO7, LRPPRC, LRRN3, MACF1, MAML3, MAP3K4, MARF1, MBD4, MCM8, MCM9, MEI1, MEIOB, METTL21A, MICAL2, MLH1, MND1, MOGAT1, MPV17, MRE11, MROH7, MRPS22, MSH2, MSH4, MSH5, MSH6, MT-ATP6, MTHFR, MTIF2, MYO19, NANOS3, NBN, NDN, NDNF, NEUROG3, NHEJ1, NLRP10, NLRP11, NLRP2, NLRP5, NLRP7, NOBOX, NOG, NOS3, NOTCH2, NPY1R, NR0B1, NR3C1, NR5A1, NRIP1, NSMF, NT5C1B-RDH14, NUP107, NXF2, NXF2B, NXF3, OR51S1, OSBPL5, OTUD4, OTX2, PABPC1L, PADI6, PANX1, PATL2, PBX1, PCOLCE2, PDC, PDCL2, PDPK1, PEX6, PGAP3, PGRMC1, PIF1, PIWIL1, PLCD4, PLK1, PLP1, PLXNA1, PLXNA3, PMM2, PNPLA6, POF1B, POLG, POLR1C, POLR2C, POLR3A, POLR3B, POLR3H, POLR3K, POR, POU5F1, PPP1R36, PPRC1, PRDM1, PRDM9, PREPL, PRKAR1A, PRLR, PROK2, PROKR2, PROP1, PRRC2C, PSMC3IP, PTCH1, PTEN, PTPRG, PTX3, QRFPR, RAD51, RAD54L, REC114, REC8, RELN, RET, REXO4, RMI1, RNF216, RPL10, RSPO2, RUFY2, S1PR3, SACS, SALL4, SDK1, SEBOX, SEMA3A, SEMA3F, SEMA6D, SEMA7A, SETX, SF1, SGCA, SGO2, SHANK3, SHKBP1, SHOX, SIRT1, SIRT5, SKP2, SLC17A1, SLC25A43, SLC25A5, SLC3A1, SMC1B, SMCHD1, SMPD1, SOHLH1, SOHLH2, SOX10, SOX2, SPIDR, SPO11, SPRY4, SRA1, SRD5A2, STAG3, STRA8, STUB1, SYCE1, SYCP2L, SYCP3, SYNJ1, TAC3, TACR3, TBC1D20, TBP, TBPL2, TBX6, TCF12, TCF21, TCF7, TFAM, TG, TGFBR3, THBD, THBS1, TINF2, TLE6, TLK1, TMEM150B, TOP3B, TOP6BL, TOR3A, TP63, TRAM1, TRIM37, TRIP13, TRPM7, TRUB1, TSC1, TTF1, TTN, TUBB3, TUBB8, TWNK, UBR2, UMODL1, USP53, VCX, VPS13C, VPS33B, WDR11, WEE2, WFS1, WNT4, WNT6, WNT9B, WRN, WT1, XPNPEP1, XPNPEP2, XPO1, XRCC2, YARS1, YES1, YIPF7, ZBTB26, ZDHHC15, ZFHX4, ZNF729, ZP1, ZP2, ZP3, ZP4
Column: supplementary_table_2.xlsx-S2_Publication_Analysis-Unnamed_2
Caption: Supplementary Table S2. Gene extraction

Genes (262): AAAS, ABCA5, ABCB5, ABCC5, ACSL6, ADAM21, ADAMTSL1, ADAMTSL3, AFF2, AKR1C3, ALMS1, ALOX15, AMH, AMPD3, ANOS1, AOX1, AP4B1, ARFGAP3, ARHGEF3, ATF7IP, ATM, ATP13A4, AURKB, AXL, B3GALNT1, BBS9, BMP8B, BMPR1B, BNC2, BRCA1, BRSK1, C3, CADM1, CALCRL, CAPRIN2, CBX2, CBX3, CCDC141, CCDC68, CCN6, CCNJ, CDC25B, CDKN1B, CDS1, CENPH, CEP120, CEP162, CEP250, CEP295, CGB5, CGB8, CHST12, CITED2, CLDN11, CNOT6, COL4A5, COL4A6, CPEB1, CSF1R, CSMD1, CWF19L2, CYP19A1, CYP26B1, CYP4F12, DACH2, DAZL, DCC, DCT, DHH, DHRS11, DNAH11, DNAH5, DNAH6, DYNC2H1, EMX2, ENPP6, ERCC2, EXO1, F5, FANCA, FANCG, FBXO47, FCRL3, FDXACB1, FER1L6, FEZF1, FGF17, FGG, FLRT3, FOXD1, FOXE1, FOXO4, FST, GALT, GATA6, GLI2, GOLGA4, GPLD1, GPR3, GRIP1, HDX, HELQ, HESX1, HK3, HNF1B, HNRNPUL2, HOXA1, HOXA10, HOXA11, HOXA13, HOXA4, HOXA7, HSD11B1, IGSF1, INSL3, INTS14, IZUMO1R, KDM3A, KITLG, KLB, KNTC1, LAMC1, LATS1, LEP, LHB, LHX9, LIF, LIG4, LMBRD1, LMO7, LRPPRC, LRRN3, MACF1, MAML3, MAP3K4, MBD4, METTL21A, MICAL2, MLH1, MOGAT1, MROH7, MSH2, MSH6, MT-ATP6, MTIF2, MYO19, NDN, NLRP10, NLRP11, NOS3, NPY1R, NR0B1, NRIP1, NSMF, NT5C1B-RDH14, NXF2, NXF2B, NXF3, OR51S1, OSBPL5, OTUD4, OTX2, PABPC1L, PBX1, PCOLCE2, PDC, PDCL2, PDPK1, PGAP3, PGRMC1, PIF1, PIWIL1, PLCD4, PLK1, PLP1, POLR3K, POU5F1, PPP1R36, PPRC1, PRDM1, PRLR, PRRC2C, PTEN, PTPRG, PTX3, QRFPR, RAD51, RAD54L, REC8, RELN, REXO4, RMI1, RPL10, RSPO2, RUFY2, S1PR3, SALL4, SDK1, SEMA6D, SEMA7A, SF1, SGCA, SHANK3, SHKBP1, SIRT1, SIRT5, SKP2, SLC17A1, SLC25A43, SLC25A5, SLC3A1, SMC1B, SMCHD1, SMPD1, SOHLH2, SPO11, SRD5A2, STRA8, SYCP3, SYNJ1, TBC1D20, TBP, TBX6, TCF21, TCF7, TG, TGFBR3, THBD, THBS1, TINF2, TLK1, TMEM150B, TOP3B, TOR3A, TP63, TRAM1, TRPM7, TRUB1, TTF1, TTN, TUBB3, UMODL1, USP53, VCX, VPS13C, VPS33B, WDR11, WNT6, WNT9B, WRN, WT1, XPNPEP1, XPNPEP2, XPO1, YARS1, YES1, YIPF7, ZBTB26, ZDHHC15, ZFHX4, ZNF729, ZP4
Column: supplementary_table_4.xlsx-S4_Unable_To_Classify-Supplementary_Table_S4
Caption: Supplementary Table S4

Genes (77): AARS2, AIRE, BMP15, CDC20, CHD7, CLPP, CYP11B1, CYP17A1, CYP21A2, DCAF17, DICER1, EIF2B2, EIF2B5, FANCM, FBXO43, FGF8, FGFR1, FH, FMR1, FOXL2, FSHB, FSHR, GDF9, GGPS1, GNRH1, GNRHR, HARS2, HFM1, HS6ST1, HSD17B4, HSD3B2, KHDC3L, KISS1R, LARS2, LEPR, LHCGR, MCM8, MCM9, MEI1, MRPS22, NHEJ1, NLRP2, NLRP5, NLRP7, NOBOX, NR3C1, NR5A1, NUP107, PADI6, PATL2, PNPLA6, POLG, POLR1C, POLR3A, POLR3B, POR, PROK2, PROKR2, PROP1, PSMC3IP, SEMA3A, SETX, SOHLH1, SOX10, STAG3, TAC3, TACR3, TBPL2, TLE6, TRIP13, TUBB8, TWNK, WEE2, WNT4, ZP1, ZP2, ZP3
Column: REP-21-0486.nxml--HGNC_gene_name
Caption: level of evidence are considered classified and with confidence can be used in clinics (**Table 1**)  Characterized female reproductive failure gene–disease pairs with at least moderate level of evidenceKISS1RFGFR1FGF8HS6ST1TACR3TAC3PROKR2PROK2GNRHRGNRH1CHD7FSHBPOLR3BPOLR3APOLR1CPNPLA6SOX10DCAF17LEPRPROP1SEMA3APSMC3IPNR5A1MCM8MCM9STAG3HFM1FSHRFOXL2BMP15GDF9FANCMNOBOXSOHLH1MRPS22FMR1NHEJ1AARS2TWNKEIF2B2EIF2B5CLPPAIRELARS2HARS2HSD17B4FHPOLGSETXGGPS1NUP107LHCGRZP1TBPL2TRIP13TUBB8ZP3ZP2PATL2WEE2TLE6NLRP5NLRP2PADI6CDC20FBXO43MEI1KHDC3LNLRP7CYP17A1PORNR3C1CYP21A2HSD3B2CYP11B1WNT4DICER1

Paper: PMC9066658
